Paper: PMC10712371
Gene lists read by software from the paper's tables and supplementary files (Rummagene). Names were converted to human gene symbols, whatever the organism studied; row order is not kept.

Column: fimmu-14-1324205.nxml--Characteristic_genes
Caption: via qPCR and Western immunoblotting. Primers used for these qPCR analyses are presented in **Table 3**  PCR primersALOX5DPEP1HADHPLIN2SCD5SLC44A4TRIB3UGT8β-actin
Genes (8): ALOX5, DPEP1, HADH, PLIN2, SCD5, SLC44A4, TRIB3, UGT8
